Paper: PMC6341104
Gene lists read by software from the paper's tables and supplementary files (Rummagene). Names were converted to human gene symbols, whatever the organism studied; row order is not kept.

Column: 41467_2018_8000_MOESM6_ESM.xlsx-Supplementary_Data_2-Unnamed_6
Caption: GWAS loci was performed by identifying overlap with eQTLs from the Genotype-Tissue Expression (GTEx) project**3**  Supplementary Data 3
Genes (44): ADAMTS14, ADAMTS3, ADGRG6, ARIH2, ASB16, ATP13A2, C3orf18, CCDC71, CCDC91, CRACR2B, DALRD3, DBNDD1, DRC4, EFEMP1, EIF3C, FGFR4, GNA12, GSDMC, HEMK1, IHO1, ILRUN, KLHDC8B, LIN28B, LOXL1, MANF, MAPKAPK3, MFAP2, MOV10, NCKIPSD, NEK4, NPIPB9, OSBPL7, P4HTM, PIGF, RAD9A, RMI1, SBK1, SH2B1, TM6SF2, TUFM, UQCC1, WDR6, WNT2B, ZBTB38

Column: 41467_2018_8000_MOESM4_ESM.xlsx-Supplementary_Data_1-Unnamed_9
Caption: the method section. A total of 25,472,837 imputed SNPs, with MAF of at least 0.000**1**  Supplementary Data 1
Genes (65): ACAN, ADAMTS14, ADAMTS17, ADGRG6, AOAH, B4GALNT3, BNC2, CABLES1, CCDC91, CDK6, CPZ, CREB3L2, CRTAM, CYBRD1, DMRT1, DOCK3, DYM, EFEMP1, ESR1, FGFR4, FHIT, FOXP1, FTO, GSDMC, HHIP, ID4, ITGB8, JAZF1, KCNH2, KCTD3, KIF1B, KLHL40, KNTC1, KRTCAP2, LIN28B, LOXL1, MYO5C, OS9, OSBPL7, PBRM1, PCSK5, PITPNM2, PLCE1, PNPLA2, PPP1R3B, RAD50, RBM6, SEC16B, SLC12A2, SLC25A37, SMAD3, SNX19, SOCS5, STK32A, TFAP2B, TGFB2, THBS2, TSEN15, UBTF, VCAN, WWOX, XKR6, ZC3H4, ZNF652, ZNF678

Column: 41467_2018_8000_MOESM4_ESM.xlsx-Supplementary_Data_1-Unnamed_10
Caption: the method section. A total of 25,472,837 imputed SNPs, with MAF of at least 0.000**1**  Supplementary Data 1
Genes (22): ADAMTS14, ADAMTS3, ADGRG6, ATP2B4, CCDC91, CYBRD1, EFEMP1, FGFR4, GNA12, GSDMC, HIGD1A, LIN28B, MTRFR, NEK4, OSBPL7, PIGF, RAD9A, RMI1, SNX19, TM6SF2, UQCC1, ZBTB38

Column: 41467_2018_8000_MOESM4_ESM.xlsx-Supplementary_Data_1-Unnamed_13
Caption: the method section. A total of 25,472,837 imputed SNPs, with MAF of at least 0.000**1**  Supplementary Data 1
Genes (21): ACAN, ADAMTS10, ADAMTS17, ATP13A2, CCDC91, FGFR4, GDF5, GSDMC, ITGB8, KCNH2, MAP4K5, MTMR11, PLCE1, RMI1, SMAD3, THBS3, TSEN15, TSGA10IP, VCAN, ZNF354C, ZNF646
